Paper: PMC6017115
Gene lists read by software from the paper's tables and supplementary files (Rummagene). Names were converted to human gene symbols, whatever the organism studied; row order is not kept.

Column: molecules-23-00366.nxml--UGTs
Caption: and 2B7 were shown in Figure 1 and their IC50 values are listed in **Table 1**  IC50 (μM) values of sauchinone (n = 3 for each UGT isoform) and well-known inhibitors (n = 1 for each UGT isoform) for inhibition of various UGTs in human liver microsomes. Data were expressed as the mean values. The minimum and maximum values of IC50 were expressed in the parenthesesUGT1A1UGT1A3UGT1A4UGT1A6UGT1A9UGT2B7
Genes (6): UGT2B7, UGT1A3, UGT1A6, UGT1A1, UGT1A4, UGT1A9
